Paper: PMC11482321
Source: Rummagene, which extracts columns of genes from supplementary tables. Genes are given as human symbols even where the study used another organism, and not in the table's order.

Column: sciadv.adp4917_sm.pdf-16-Gene
Genes (7): VPS11, VPS16, VPS35, VPS18, RAB4A, CD274, VPS33A
